Paper: PMC3098096
Gene lists read by software from the paper's tables and supplementary files (Rummagene). Names were converted to human gene symbols, whatever the organism studied; row order is not kept.

Column: 1471-2105-11-551.nxml--TF
Caption: with a G(T) instead of a T(G) at position -609) are shown in Table **5**  SCintuit scores for the two allelesAREB6E2AHNF4ICSBPMYBPax-2SMAD
Genes (5): HNF4A, ZEB1, MYB, TCF3, IRF8
